Paper: PMC12728921
Source: Rummagene, which extracts columns of genes from supplementary tables. Genes are given as human symbols even where the study used another organism, and not in the table's order.

Column: ci5c02250_si_001.pdf-1-AADAT
Genes (19): AAK1, ABCB1, ABCC1, ABCG2, ABL1, ACACA, ACACB, ACE, ACE2, ACHE, ACKR3, ACR, ACVRL1, ADAM17, ADAMTS4, ADAMTS5, ADAMTS7, ADH5, ADORA1

Column: ci5c02250_si_001.pdf-2-ADORA1
Genes (18): ADORA2A, ADORA2B, ADORA3, ADRA1A, ADRA1B, ADRA2A, ADRA2B, ADRA2C, ADRB1, ADRB2, ADRB3, AGTR1, AGTR2, AHR, AKR1A1, AKR1B1, AKR1C3, AKT1

Column: ci5c02250_si_001.pdf-3-AKT2
Genes (23): AKT3, ALDH2, ALK, ALOX15, ALOX5, ALOX5AP, ALPL, ANO1, ANPEP, AOC1, AOC3, APLNR, APP, AR, ASAH1, ATAD2, ATM, ATR, AURKA, AURKB, AVPR1A, AVPR1B, AVPR2

Column: ci5c02250_si_001.pdf-4-AVPR2
Genes (21): AVPR2, AXL, BACE1, BACE2, BCAT2, BCHE, BCL2, BCL2L1, BCL6, BDKRB1, BDKRB2, BIRC2, BIRC3, BMP1, BMX, BRAF, BRD2, BRD3, BRD4, BRPF1, BRS3

Column: ci5c02250_si_001.pdf-5-BTK
Genes (25): BTK, BUB1, C1S, C5, CA1, CA12, CA13, CA14, CA2, CA3, CA4, CA5A, CA5B, CA7, CA9, CACNA1B, CACNA1G, CACNA1H, CACNA1I, CALCRL, CAPN1, CARM1, CASP1, CASP3, CASP6

Column: ci5c02250_si_001.pdf-6-CASP7
Genes (26): CASP8, CASR, CCKAR, CCKBR, CCR1, CCR2, CCR3, CCR4, CCR5, CCR6, CCR9, CD274, CD38, CDC25B, CDC7, CDK1, CDK2, CDK4, CDK6, CDK9, CES1, CETP, CFB, CFD, CFTR, CGAS

Column: ci5c02250_si_001.pdf-7-CHEK1
Genes (19): CHEK1, CHEK2, CHIA, CHIT1, CHKA, CHRM1, CHRM2, CHRM3, CHRM4, CHRNA7, CLK1, CLK4, CMA1, CNR1, CNR2, COMT, CPB2, CREBBP, CRHR1

Column: ci5c02250_si_001.pdf-8-CSF1R
Genes (22): CSF1R, CSNK1A1, CSNK1D, CSNK1E, CSNK2A1, CSNK2A2, CTRC, CTSA, CTSB, CTSC, CTSD, CTSG, CTSK, CTSL, CTSS, CXCR3, CXCR4, CXCR5, CYP11B1, CYP11B2, CYP19A1, CYP1A1

Column: ci5c02250_si_001.pdf-9-CYP1A2
Genes (23): CYP1B1, CYP3A4, CYP4F2, CYP8B1, CYSLTR1, DAGLA, DGAT1, DGAT2, DGKA, DHFR, DHODH, DPP4, DPP7, DPP8, DPP9, DRD2, DRD3, DRD4, DUT, DYRK1A, ECE1, EDNRA, EDNRB

Column: ci5c02250_si_001.pdf-10-EGFR
Genes (24): EGFR, EGLN1, EGLN2, EGLN3, EHMT1, EHMT2, EIF2AK3, ELANE, ENPP1, ENPP2, EP300, EPHA2, EPHX1, EPHX2, ERBB2, ERBB4, ESR1, ESR2, ESRRA, EZH2, F10, F11, F12, F2

Column: ci5c02250_si_001.pdf-11-F2R
Genes (23): F2RL3, F7, F9, FAAH, FABP4, FABP5, FAP, FASN, FBP1, FFAR1, FFAR2, FFAR4, FGFR1, FGFR2, FGFR3, FGFR4, FKBP1A, FLT1, FLT3, FNTA, FPR1, FPR2, FPR3

Column: ci5c02250_si_001.pdf-12-FSHR
Genes (25): FURIN, GAA, GABRA5, GCGR, GCK, GGPS1, GHSR, GLP1R, GLRA1, GLS, GNRHR, GPBAR1, GPR119, GPR139, GPR52, GPR55, GPR6, GPR88, GRB2, GRIN2B, GRK6, GRM1, GRM2, GRM4, GRM5

Column: ci5c02250_si_001.pdf-13-GRM5
Genes (24): GRM5, GRM7, GSK3A, GSK3B, GYS1, GZMB, HCRTR1, HCRTR2, HDAC1, HDAC10, HDAC2, HDAC3, HDAC6, HDAC8, HIF1A, HK2, HMGCR, HPGD, HPGDS, HPN, HRH1, HRH3, HRH4, HSD11B1

Column: ci5c02250_si_001.pdf-14-HSD17B1
Genes (22): HSD17B2, HSD17B3, HSP90AA1, HSP90AB1, HTR1A, HTR1B, HTR1D, HTR2A, HTR2B, HTR2C, HTR3A, HTR4, HTR5A, HTR6, HTR7, HTRA1, ICAM1, ICMT, IDE, IDH1, IDH2, IDO1

Column: ci5c02250_si_001.pdf-15-IDO2
Genes (21): IGF1R, IKBKB, IL2, IMPDH2, INSR, IRAK4, ITK, JAK1, JAK2, JAK3, KAT2B, KAT6A, KCNA3, KCNH2, KCNJ1, KCNK2, KCNK9, KCNMA1, KCNN4, KCNQ1, KDM1A

Column: ci5c02250_si_001.pdf-16-KDM1A
Genes (28): KDM4A, KDM4C, KDM5A, KDM5B, KDR, KHK, KIF11, KIT, KLK1, KLK7, KLKB1, KRAS, LCK, LDHA, LGALS1, LGALS3, LIMK1, LIMK2, LIPC, LIPG, LPAR1, LPAR2, LRRK2, LSS, LTA4H, LTB4R, LTC4S, MALT1

Column: ci5c02250_si_001.pdf-17-MAOA
Genes (20): MAOA, MAOB, MAP2K1, MAP3K12, MAP3K5, MAP3K8, MAP4K1, MAPK1, MAPK10, MAPK11, MAPK14, MAPK8, MAPK9, MAPKAPK2, MAS1, MBOAT4, MC1R, MC3R, MC4R, MC5R

Column: ci5c02250_si_001.pdf-18-MCHR1
Genes (24): MCHR1, MCL1, MDM2, MDM4, MELK, MEN1, MERTK, MET, METAP2, MGAT2, MGLL, MKNK1, MKNK2, MLYCD, MME, MMP1, MMP12, MMP13, MMP14, MMP2, MMP3, MMP7, MMP8, MMP9

Column: ci5c02250_si_001.pdf-19-MMP9
Genes (26): MPL, MRGPRX2, MST1R, MTNR1A, MTOR, MYC, NAAA, NAMPT, NEK1, NFKB1, NLRP3, NMBR, NMT1, NNMT, NOS1, NOS2, NOTCH1, NOTUM, NOX4, NPBWR1, NPSR1, NPY1R, NPY2R, NPY4R, NPY5R, NR1H2

Column: ci5c02250_si_001.pdf-20-NR1H2
Genes (17): NR1H3, NR1H4, NR1I2, NR3C1, NR3C2, NT5E, NTRK1, NTRK2, NTRK3, NTSR1, NUDT1, OPRD1, OPRK1, OPRL1, OPRM1, OXTR, P2RX2

Column: ci5c02250_si_001.pdf-21-P2RX3
Genes (25): P2RX7, P2RY1, P2RY12, PADI4, PAK1, PAK4, PARG, PARP1, PARP2, PAWR, PCSK9, PDE10A, PDE11A, PDE1A, PDE1B, PDE2A, PDE3A, PDE3B, PDE4A, PDE4B, PDE4C, PDE4D, PDE5A, PDE7A, PDE7B

Column: ci5c02250_si_001.pdf-22-PDE8B
Genes (23): PDE9A, PDGFRA, PDGFRB, PDK1, PDK2, PDPK1, PFKFB3, PGR, PHGDH, PI4KB, PIK3C3, PIK3CA, PIK3CB, PIK3CD, PIK3CG, PIKFYVE, PIM1, PIM2, PIM3, PIN1, PKN2, PLA2G1B, PLA2G2A

Column: ci5c02250_si_001.pdf-23-PLA2G2D
Genes (24): PLA2G7, PLAT, PLAU, PLD1, PLG, PLK1, PLK4, PNP, PPARA, PPARD, PPARG, PPIA, PRCP, PREP, PRKAA1, PRKAA2, PRKCA, PRKCB, PRKCD, PRKCQ, PRKCZ, PRKDC, PRMT1, PRMT3

Column: ci5c02250_si_001.pdf-24-PRMT5
Genes (21): PRMT6, PRMT8, PRSS1, PSMB2, PSMB5, PSMB8, PSMB9, PTGDR, PTGDR2, PTGDS, PTGER1, PTGER2, PTGER3, PTGER4, PTGES, PTGIR, PTGS2, PTH1R, PTK2, PTK2B, PTPN1

Column: ci5c02250_si_001.pdf-25-PTPN11
Genes (23): PTPN2, PTPRB, PYGL, QPCT, RAF1, RARG, REN, RET, RIPK1, RIPK2, ROCK1, ROCK2, RORC, ROS1, RPS6KA3, RPS6KB1, RXRA, RXRB, S1PR1, S1PR2, S1PR3, S1PR4, S1PR5

Column: ci5c02250_si_001.pdf-26-SCD
Genes (28): SCN10A, SCN2A, SCN3A, SCN4A, SCN5A, SCN8A, SCN9A, SELE, SELP, SERPINE1, SGK1, SIGMAR1, SIRT2, SLC10A2, SLC18A2, SLC1A2, SLC1A3, SLC27A4, SLC29A2, SLC2A1, SLC34A1, SLC34A2, SLC40A1, SLC5A1, SLC5A2, SLC5A5, SLC6A2, SLC6A3

Column: ci5c02250_si_001.pdf-27-SLC6A3
Genes (22): SLC6A4, SLC6A5, SLC6A9, SLC8A1, SLC9A1, SLC9A3, SMARCA4, SMO, SMYD3, SOAT1, SOAT2, SOS1, SPHK1, SPR, SRC, SRD5A1, SRD5A2, SSTR1, SSTR2, SSTR3, SSTR4, SSTR5

Column: ci5c02250_si_001.pdf-28-ST14
Genes (22): STAT3, STS, SYK, TACR1, TACR2, TACR3, TBK1, TBXA2R, TDO2, TDP1, TDP2, TEK, TGFBR1, TGM2, THRA, THRB, TLR7, TLR8, TLR9, TMPRSS15, TNF, TNK2

Column: ci5c02250_si_001.pdf-29-TNKS
Genes (24): TNKS2, TOP1, TPH1, TRIM24, TRPA1, TRPM8, TRPV1, TRPV3, TRPV4, TTK, TYK2, TYMP, TYMS, TYRO3, USP7, UTS2R, VCAM1, VDR, VNN1, WDR5, WNT3, XDH, XIAP, YES1

Column: ci5c02250_si_001.pdf-30-Gene
Genes (18): ADORA2A, CCR6, CD38, CGAS, GABRA5, GLP1R, GPBAR1, HDAC6, HPGDS, IDO1, KLKB1, KRAS, LTA4H, PPARA, TLR7, TLR8, TLR9, TRPV3

Column: ci5c02250_si_001.pdf-31-Unnamed_0
Genes (17): CCR6, CD38, CGAS, GABRA5, GLP1R, GPBAR1, HDAC6, HPGDS, IDO1, KLKB1, KRAS, LTA4H, PPARA, TLR7, TLR8, TLR9, TRPV3

Column: ci5c02250_si_001.pdf-122-Unnamed_0
Genes (9): ADRB2, ALDH1A1, IDH1, MAPK1, OPRK1, PKM, PPARG, TP53, VDR

Column: ci5c02250_si_002.csv--gene_name
Genes (180): ABCB1, ABCG2, ACKR3, ADORA1, ADORA2A, ADORA2B, ADORA3, ADRA1A, ADRA1B, ADRA2A, ADRA2B, ADRA2C, ADRB1, ADRB2, ADRB3, AGTR1, AHR, ALPI, ALPL, ANO1, APLNR, APP, AR, AVPR1A, AVPR1B, AVPR2, BACE1, BRAF, BRS3, CACNA1H, CASP3, CASR, CCKAR, CCR2, CFTR, CHEK1, CHRM1, CHRM2, CHRM3, CHRM4, CHRM5, CHRNA7, CLK2, CLK3, CNR1, CNR2, CYP11B1, CYP11B2, DRD1, DRD2, DRD3, DRD4, DYRK1A, EGFR, ESR1, ESR2, F2RL3, FFAR1, FFAR2, FFAR4, FPR1, FPR2, FSHR, GCK, GHSR, GLP1R, GPBAR1, GPR119, GPR139, GPR35, GPR39, GPR52, GPR55, GPR6, GPR88, GRIA2, GRM1, GRM2, GRM4, GRM5, GRM7, HCRTR2, HRH3, HRH4, HTR1A, HTR1D, HTR2A, HTR2B, HTR2C, HTR4, HTR6, IDO1, IL17A, IRAK1, IRAK4, JAK1, JAK2, JAK3, KCNH2, KCNQ1, KISS1R, KLK7, LPAR1, MC1R, MC3R, MC4R, MC5R, MCHR1, MCOLN3, MERTK, MLNR, MPL, MTNR1B, NAMPT, NFE2L2, NOS1, NOS2, NOS3, NPR1, NPY4R, NR1H2, NR1H3, NR1H4, NR1I2, NR3C1, NTSR1, OPRD1, OPRK1, OPRL1, OPRM1, OXTR, P2RY2, P2RY4, P2RY6, PARP1, PGR, PPARA, PPARD, PPARG, PRKAA1, PRKAA2, PTGDR, PTGER2, PTGER3, PTGER4, PTGIR, RARA, RARB, RARG, RORC, RXFP1, RXRA, RXRB, S1PR1, S1PR2, S1PR3, S1PR4, S1PR5, SLC40A1, SLC5A2, SLC6A2, SLC6A4, SLC6A9, SSTR2, SSTR3, SSTR4, SSTR5, TAAR1, TACR3, TAS1R1, TDO2, THRB, TLR7, TLR8, TRPA1, TRPM8, TRPV1, TYK2, UTS2R, VDR
